Source: Rummagene, which extracts columns of genes from supplementary tables. Genes are given as human symbols even where the study used another organism, and not in the table's order.

Genes (5): C3, ATP8A2, C2, ELANE, C4B
Column: pone.0171660.s001.docx-0-Breed
Caption: p. taurus and B. p. indicus, when using k = 2, is presented in **S1 Table**  Average breed composition for Canchim (C1, C2, C3, and CA), MA genetic group (MA), Charolais (CH), Nelore (NE), and Indubrasil (IB) considering the number of populations of two (k = 2) and SNP densities of 30K, 15K, 7K, and 1K.(DOCX)  Click here for additional data file

Paper: PMC5300224
